Source: Rummagene, which extracts columns of genes from supplementary tables. Genes are given as human symbols even where the study used another organism, and not in the table's order.

Genes (545): ABCC9, ABCF1, ABHD10, ABHD17C, ABHD2, ABHD6, ACOT13, ACTL8, ACTN1, ADGRF1, ADGRG1, ADI1, ADRM1, AIFM2, AIP, AKR1B1, AKR1C3, ALAS1, ALDH1A3, ALG13, ALG14, ALKBH6, AMACR, AMMECR1, ANAPC10, ANAPC5, ANKRD50, APRT, ARF4, ARHGEF26, ARL10, ARNT2, ARPC5, ARPP21, ART3, ASAH1, ASB6, ASF1B, ASNS, ASXL1, ATF7, ATG101, ATOX1, ATP5IF1, ATP6V0E1, ATP6V1E1, ATP6V1F, ATP6V1H, AURKA, AURKAIP1, AURKB, B3GNT2, B4GALNT1, BAIAP2L1, BAMBI, BCL2L12, BCR, BCS1L, BECN1, BIRC5, BNC2, BPGM, BROX, BSCL2, BUB1, C11orf24, C1orf50, CACYBP, CALB2, CALHM2, CAPG, CBR1, CBR3, CCDC137, CD33, CD58, CD74, CD9, CD96, CDC123, CDC25A, CDC27, CDC42EP4, CDC45, CDCA2, CDH19, CDKN1C, CENPN, CENPU, CENPW, CHAF1A, CHEK1, CHRNA9, CIAPIN1, CISD1, CLASP1, CLN8, CLPP, CMC2, CMC4, CNPY2, COA3, COL1A1, COL21A1, COL3A1, COL6A2, COL6A3, COL8A1, COMMD1, COPB2, COPRS, COX14, CPN1, CPSF2, CREB5, CRELD2, CSPG4, CSTF2T, CTDSPL2, CTNS, CXorf38, CYB561D2, CYB5R2, CYP24A1, DARS2, DBI, DCPS, DDX27, DDX56, DHTKD1, DHX30, DIAPH2, DMRT2, DNAJA1, DNAJB11, DNASE2, DNPEP, DNTTIP1, DOLK, DR1, DRAP1, DSPP, DTNBP1, DTYMK, DUSP11, DUSP3, DYNLT1, EDF1, EDN3, EDNRB, EGR3, EHD3, EIF4E2, EIF5B, ELMO1, ELP6, EMC3, EMC8, EMP2, ENDOG, ERBB3, ERO1B, ETHE1, EXOSC4, EXOSC9, F2RL2, FANCM, FAP, FERRY3, FN1, FOXRED1, FRMD3, FXYD3, FXYD5, G3BP2, G6PD, GADD45GIP1, GAS7, GCSH, GDE1, GFER, GINS2, GJB3, GLRX2, GLS, GOT1, GPC1, GPNMB, GRAMD1B, GRB2, GSTCD, GSTK1, GSTO1, GTF2B, GTF3C5, GTSE1, GUCD1, GYG1, HACE1, HACL1, HAPLN1, HASPIN, HAT1, HAUS8, HAX1, HBE1, HDLBP, HHEX, HLA-DMA, HLA-DPA1, HLA-DPB1, HLA-DRA, HMGB1, HMOX2, HNRNPAB, HS3ST1, HSD17B10, HTATIP2, HYCC1, IDH1, IFI30, IFITM1, IFT56, IL13RA2, IL17RD, IL24, IMP4, ISG20, ITGB1BP1, ITGB3, JMJD6, JPT1, KAZN, KCNMA1, KCTD5, KHDRBS3, KIF5A, KLF9, KLHL7, KLRC1, KRT6B, KYNU, LCE1E, LEF1, LEPROTL1, LITAF, LMNA, LOXL3, LPCAT2, LPXN, LRATD2, LRR1, LSM2, LY6E, M6PR, MAF, MANF, MAP1LC3B, MAP2K4, MAPKAP1, MAT2A, MCEE, MCM7, MED28, MED31, MED8, METTL13, METTL21A, MFF, MFSD12, MGST2, MIA, MICALL1, MID1, MKKS, MLKL, MLLT11, MMP16, MRM2, MRPL14, MRPL18, MRPL21, MRPL34, MRPL41, MRPL43, MRPL51, MRPL54, MRPL55, MRPL57, MRPS11, MRPS15, MRPS23, MTERF2, MTERF4, MTNAP1, MTRF1L, MYBBP1A, NAA10, NAA20, NACC2, NDUFA13, NDUFA9, NDUFB10, NDUFB11, NDUFS7, NES, NIPA2, NOL10, NOLC1, NOP2, NOP56, NQO1, NQO2, NRP2, NSFL1C, NTMT1, OPHN1, ORC1, ORC5, OSTM1, PBDC1, PCGF5, PCSK1, PDIA6, PEA15, PECR, PELO, PIGC, PIGH, PIGO, PIGX, PIR, PITPNC1, PLK4, PLPP4, PMEPA1, PMM2, PMPCA, PNKD, POLR2J, POLR3K, POMZP3, POPDC3, PPARG, PPIH, PPM1B, PPP1R7, PPT1, PREB, PRKCD, PRNP, PRXL2B, PSMA5, PSMB3, PSMD1, PSMD11, PSMD9, PSPC1, PTP4A1, PTRH1, PVR, PXDN, RAB2A, RABGGTA, RABL2B, RAD51D, RAVER1, RBM10, RBM17, RBM42, RBPMS, RCAN1, RFC2, RFC4, RFC5, RFLNB, RGS16, RGS4, RLIM, RNASEH2A, RNF123, RNF6, RNFT2, ROPN1, RPAP3, RPL23A, RPP25, RPS6KA1, RRAGC, RRP36, RTCB, RUNX2, RUNX3, S100A13, S100B, S100P, SAR1A, SDF2L1, SEL1L3, SELENOS, SENP5, SERPINB6, SERPIND1, SETMAR, SH3BGRL3, SH3BP1, SHISA2, SHMT1, SIGMAR1, SIRPA, SLC14A1, SLC1A4, SLC25A15, SLC25A44, SLC35B1, SLC35G1, SLC39A8, SLC49A4, SLC52A2, SLC5A6, SLC61A1, SLC66A1, SLC7A11, SLC7A6, SNCA, SNED1, SNF8, SNRNP25, SNRNP27, SNRPA, SNX10, SNX8, SOD1, SOX10, SOX4, SOX9, SPATS2L, SPHK1, SPP1, SPR, SRM, SRP72, SRRD, SRSF9, SSH2, SSNA1, SSR4, SSRP1, STMP1, STYXL1, SUMO2, SUN1, SVBP, TACO1, TAF11, TAF1B, TANGO2, TAOK2, TBC1D7, TBPL1, TCF19, TCF4, TERF2, TEX261, TFAP2B, TFPI2, TFPT, TGDS, TGFA, TIMM10, TIMM23, TIMM50, TIMMDC1, TIMP3, TIPRL, TK1, TLE3, TLR4, TMBIM6, TMEFF2, TMEM127, TMEM170A, TMEM208, TMEM222, TMEM97, TMPRSS15, TMT1B, TMX4, TNFRSF10B, TOMM22, TOR1A, TOR3A, TPD52L1, TRIM62, TRIP6, TSLIG1, TSN, TSPAN12, TSPAN13, TSPAN3, TUBB3, TUBB4B, TUBG1, TUSC2, TXNDC9, TXNIP, UBASH3B, UBE2A, UBE2D3, UBE2F, UBE2G1, UBE2G2, UBE2T, UFD1, UGT8, UMPS, UPP1, UQCC2, UQCRFS1, UROS, USP53, UTP11, UTP14A, VCAN, VCP, VIPR1, VMA12, VPS37A, WARS1, WBP4, WDR36, WWTR1, YKT6, YTHDF2, YWHAB, ZBED11, ZC3H18, ZCCHC17, ZFPL1, ZGPAT, ZNF174, ZNF236, ZNF394, ZNF706, ZPR1
Column: bjc201263x7.xls-KH_LMC_Suppl_File_4-Symbol
Caption: Click here for additional data file

Genes (149): AMH, ANGPT1, ANGPT2, ANGPT4, AREG, ARTN, BDNF, BMP2, BMP4, BMP6, BMP7, BTC, C5, CCL1, CCL11, CCL13, CCL14, CCL15, CCL17, CCL19, CCL20, CCL21, CCL22, CCL23, CCL24, CCL25, CCL27, CCL3, CCL4, CCL5, CCL7, CCL8, CCN2, CD40LG, CD70, CNTF, CSF1, CSN2, CSPG5, CTF1, CX3CL1, CXCL1, CXCL10, CXCL11, CXCL12, CXCL13, CXCL8, CXCL9, DKK1, EDA, EDN2, EGF, EPO, EREG, FASLG, FGF1, FGF18, FGF2, FGF4, FGF6, FGF7, FGF8, FGF9, FLT3LG, GAS6, GDF1, GDF11, GDF5, GDF9, GDNF, GH1, GRP, HBEGF, HGF, IFNA1, IFNA2, IFNB1, IFNG, IGF1, IGF2, IL10, IL11, IL12B, IL13, IL16, IL17B, IL18, IL1A, IL1B, IL1RN, IL2, IL22, IL23A, IL25, IL4, IL5, IL6, IL7, IL9, INHA, INHBA, INHBB, JAG1, JAG2, KITLG, LIF, LTA, LTB, MDK, MST1, MUC4, NDP, NODAL, NRG1, NRG2, NRTN, NTF3, OSM, PDGFA, PDGFB, PDGFC, PDGFD, PF4, PGF, PRL, PSPN, PTN, SCGB1A1, SOCS5, SPRED2, TGFA, TGFB1, TGFB2, TGFB3, THPO, TNF, TNFSF10, TNFSF11, TNFSF12, TNFSF13, TNFSF14, TNFSF15, TNFSF4, TRIP6, VAV3, VEGFA, VEGFC, VEGFD, XCL1
Column: bjc201263x8.xls-KH_LMC_Suppl_File_5-RNAs_encoding_proteins_secreted_into_the_extracellular_space
Caption: Click here for additional data file

Genes (138): ACKR1, ACVR1, ACVR1B, ACVR2A, ACVR2B, ACVRL1, ALK, AMHR2, AXL, BMPR1A, BMPR1B, BMPR2, C5AR1, C5AR2, CCR1, CCR2, CCR3, CCR5, CCR6, CCR7, CCR8, CD27, CD36, CD4, CD40, CNTFR, CSF1R, CUBN, CX3CR1, CXCR3, CXCR4, EDA2R, EDAR, EDNRB, EGFR, EPOR, ERBB2, ERBB3, ERBB4, FAS, FGFR1, FGFR2, FGFR3, FGFR4, FLT1, FLT3, FLT4, FPR1, FYN, FZD4, GFRA1, GFRA2, GFRA3, GFRA4, GHR, GPC1, GRPR, ICAM1, IFNAR1, IFNAR2, IFNGR1, IFNGR2, IGF1R, IGF2R, IL10RA, IL10RB, IL11RA, IL12RB1, IL13RA1, IL13RA2, IL17RB, IL18R1, IL1R1, IL1R2, IL1RAP, IL21R, IL2RA, IL2RB, IL2RG, IL4R, IL5RA, IL6R, IL6ST, IL7R, IL9R, INSR, IRAK1, ITGB1, ITGB3, KDR, KIT, LIFR, LRP1, LRP6, LTBR, MAGI2, MERTK, MET, MPL, MST1R, NGFR, NOTCH1, NOTCH2, NOTCH3, NRP1, NRP2, NTRK1, NTRK2, NTRK3, OPRD1, OSMR, PDGFRA, PDGFRB, PRLR, PTPRA, RET, RIPK2, ROS1, TEK, TGFBR1, TGFBR2, TGFBR3, TLR2, TNFRSF10B, TNFRSF10C, TNFRSF10D, TNFRSF11A, TNFRSF11B, TNFRSF13B, TNFRSF14, TNFRSF1A, TNFRSF1B, TNFRSF25, TNFRSF4, TNFRSF6B, TYK2, TYRO3, XCR1
Column: bjc201263x8.xls-KH_LMC_Suppl_File_5-membrane_receptor
Caption: Click here for additional data file

Genes (15): CCL2, CCL5, CCL7, CSF2, CXCL10, EGF, FGF2, IL13, IL15, IL17A, IL1B, IL3, IL4, IL6, VEGFA
Column: bjc201263a.nxml--Unnamed_0
Caption: (MCP-1), IL-8, IL-6, CXCL1 (Melanoma Growth Stimulating Activity/GRO1), also concurred with the protein data (**Table 2**)  Comparison between protein and RNA data for DMXAA-regulated molecules in tumour cells (human)CCL2IL8CXCL1VEGFCSF2IL6CCL4TNFAIL1αFGF2FLT3LGCXCL10TGFACCL5CCL7CCL3IFNα2IL12P40IL1βIL15IL2RACX3CL1PDGFIL17IL3CSF3IFNγEGFIL4IL1RAIL13TNFB

Genes (185): ACBD5, ACOD1, ADM, ADNP, ALAS2, ARID5A, ARL5B, ARRDC3, ATF3, BPGM, C16orf54, CAMK1, CASD1, CASP3, CCL13, CCL4, CCL5, CCL7, CCR1, CCR2, CCR5, CCRL2, CD14, CD274, CD69, CDIPT, CKS1B, CLTC, CMPK2, CSF2RB, CSRNP1, CSTF2T, CXCL10, CXCL2, CXCL3, CXCR6, CYTH4, CYTIP, DBP, DDX5, DEPP1, DNAJC10, DUSP1, EGR1, EID1, ELK3, ENC1, ERRFI1, F3, FAM13B, FAM76B, FEM1B, FLI1, FOS, GPT2, GRK6, GYPC, HAL, HAS1, HAS2, HBD, HCAR2, HERC6, HK2, HNRNPDL, IER3, IFIH1, IFIT1, IFIT1B, IFIT2, IFIT3, IFNA16, IFNB1, IL6, ISG15, JUN, KLF10, KLF3, KLF6, KLHL9, LAIR1, LCN2, LIMD2, LIPA, LRP1, LUC7L2, LYSMD3, MALT1, MAP3K8, MED20, MMP12, MORC3, MS4A6A, MT1E, MT2A, MX1, MXD1, NANP, NFIL3, NFKBIA, NOCT, NR4A2, NRARP, NT5C3A, NUPR1, OASL, OLFM1, OLR1, OTUD1, PARP14, PELI1, PFKFB3, PGAM5, PHLDA1, PIM1, PNP, PPP1R15A, PRKD3, PTGS2, PTX3, RAB31, RAB9A, RASSF5, RBMS2, RCAN1, REEP5, RGS1, RGS16, RGS19, RND1, RND3, RNF141, RNF145, RORA, RRM2, RSAD2, RSRP1, SAMD9L, SAMSN1, SECTM1, SERPINB2, SESN1, SETX, SF3B3, SIRPA, SKP2, SLC10A6, SLC25A24, SLC25A36, SLC2A1, SNCA, SNX5, SOCS4, SOCS5, SORD, SOX18, SPAST, STK4, STX11, TCF4, TGIF1, TIA1, TIPARP, TLR1, TMCC2, TMCC3, TMED2, TMEM106B, TMEM184C, TNFAIP3, TNFAIP6, TRAM1, TRIM63, TSLP, TXNIP, UAP1, URI1, USP33, VPS26C, WTAP, XPOT, ZFP36, ZFP36L1, ZNF263, ZNF266
Column: bjc201263x5.xls-Annotated_Mouse_IPA-OGS
Caption: Click here for additional data file

Genes (118): ADAM12, ADAMTSL1, ANGPT2, ANPEP, ARRDC3, ARRDC4, BHLHE40, BLID, CCL20, CD69, CDH19, CEBPD, CFLAR, CHD2, CNNM2, CNOT3, CSNK1A1, CXCL2, CXCL3, DCAF8, DEPP1, DUSP1, EED, EGR1, EIF4G3, FAH, FASTKD2, FBXO11, FBXO5, FOS, FOSL2, GABRB1, GIT2, GPR107, H2AP, H2BC5, HBE1, HBG2, HDAC8, HEATR5B, HILPDA, HMGA2, HOXA2, HOXA9, IL11, IL31RA, IL6, IPO11, IREB2, IRF1, ITPRIP, JMJD6, KCMF1, KCNJ2, KLF6, LHX8, LIF, LRRFIP1, LUC7L3, MCTP2, MEIS1, MET, MIA2, NDUFB8, NFKBIA, NFKBIZ, NT5E, OSMR, PCMTD1, PDCD5, PDE4D, PDLIM4, PGAP1, PHC3, PLXNC1, PPP1R15A, PPP4R3B, PSMB1, PSMD6, PTHLH, RACK1, RGMB, RPL13, RPL17, RPL37A, RPL5, RPL7, RPS27A, RTCA, RUNX1, SIK1, SLC2A3, SMYD2, SOD2, SPATS2, SRSF11, SSBP1, SSH1, TAS2R10, TASOR2, TEAD4, TECR, TET1, TGIF1, TM4SF1, TMEFF2, TNFAIP3, TPGS2, UST, VAPA, VMP1, WDR76, WRNIP1, ZFP36, ZNF124, ZNF207, ZNF208, ZNF652
Column: bjc201263x6.xls-Annotated_Human_IPA-OGS
Caption: Click here for additional data file

Paper: PMC3304430
